Paper: PMC8758717
Gene lists read by software from the paper's tables and supplementary files (Rummagene). Names were converted to human gene symbols, whatever the organism studied; row order is not kept.

Column: 41598_2021_4495_MOESM2_ESM.docx-1-Factors
Caption: to the specific inclusion and exclusion criteria, 465 samples in the TCGA database and 7**1**  Supplementary Tables
Genes (38): ACOX1, ADAMTS2, ADAMTS9, ARHGEF2, CD1A, CNP, CTSK, DIO2, DUT, FGFR1, FJX1, FKBP9, HOXB3, HOXB5, HSPA8, ICAM1, JUP, KRT19, LAMC2, LCP1, MARCKS, MYO1B, NFYB, OPN3, OSR2, PGRMC2, PYGB, REPS1, RPA1, RTN1, SLC12A7, SLC35A2, SRP14, STIM1, TAPBP, UNC93B1, UTRN, YWHAZ

Column: 41598_2021_4495_MOESM2_ESM.docx-2-Factors
Caption: to the specific inclusion and exclusion criteria, 465 samples in the TCGA database and 7**1**  Supplementary Tables
Genes (11): ACOX1, CD1A, CNP, DUT, FKBP9, HOXB3, OPN3, PYGB, REPS1, RTN1, SRP14
